Paper: PMC6042247 (part 5 of 5)
Source: Rummagene, which extracts columns of genes from supplementary tables. Genes are given as human symbols even where the study used another organism, and not in the table's order.

Column: NIHMS966841-supplement-Sup_Table_2.xlsx-HALLMARK_GLYCOLYSIS_xls-PROBE
Caption: suite of ISC signature genes9 was down-regulated in GCs (Extended Data Fig. 2c–d and **Supplementary Table 2**)
Genes (147): ABCB6, AGL, AK3, AKR1A1, ALDH7A1, ALDH9A1, ALDOA, ALDOB, ALG1, ANG, ANGPTL4, ANKZF1, AURKA, B3GALT6, B3GAT3, B3GNT3, B4GALT1, B4GALT4, B4GALT7, BPNT1, CACNA1H, CAPN5, CASP6, CD44, CENPA, CHPF, CHST4, CITED2, CLDN3, CLN6, COG2, COPB2, CTH, CYB5A, DDIT4, DLD, DSC2, ECD, EFNA3, EGFR, EGLN3, ELF3, ENO1, ERO1A, EXT1, EXT2, FBP2, FKBP4, FUT8, GAL3ST1, GALE, GALK1, GALK2, GCLC, GFPT1, GFUS, GLCE, GLRX, GMPPA, GMPPB, GNE, GNPDA1, GOT1, GOT2, GPC4, GUSB, GYS1, HAX1, HDLBP, HK2, HMMR, HOMER1, HS2ST1, HSPA5, IDH1, IDUA, IER3, IL13RA1, IRS2, ISG20, KDELR3, KIF20A, KIF2A, LCT, LDHA, LHPP, MDH1, MDH2, ME1, ME2, MERTK, MET, MIF, MPI, MXI1, NASP, NDUFV3, NSDHL, P4HA1, P4HA2, PAM, PAXIP1, PDK3, PFKFB1, PFKP, PGAM1, PGK1, PGLS, PGM2, PHKA2, PKP2, PLOD1, PLOD2, PMM2, POLR3K, PPIA, PPP2CB, PRPS1, PSMC4, PYGB, PYGL, RARS1, RBCK1, RPE, RRAGD, SAP30, SDC1, SDC2, SDC3, SDHC, SLC16A3, SLC25A10, SLC25A13, SLC35A3, SLC37A4, SOD1, SOX9, STMN1, TALDO1, TFF3, TGFA, TGFBI, TPI1, TPST1, UGP2, VLDLR, XYLT2

Column: NIHMS966841-supplement-Sup_Table_2.xlsx-HALLMARK_HEDGEHOG_SIGNALING_xls-PROBE
Caption: suite of ISC signature genes9 was down-regulated in GCs (Extended Data Fig. 2c–d and **Supplementary Table 2**)
Genes (21): ACHE, ADGRG1, AMOT, CDK6, CELSR1, DPYSL2, ETS2, L1CAM, LDB1, MYH9, NF1, NRP1, NRP2, OPHN1, PML, PTCH1, RASA1, SCG2, TLE1, TLE3, VLDLR

Column: NIHMS966841-supplement-Sup_Table_2.xlsx-HALLMARK_HEME_METABOLISM_xls-PROBE
Caption: suite of ISC signature genes9 was down-regulated in GCs (Extended Data Fig. 2c–d and **Supplementary Table 2**)
Genes (130): ABCB6, ABCG2, ACP5, ADD1, ADIPOR1, AGPAT4, ALAD, ALDH1L1, ALDH6A1, ARHGEF12, ARL2BP, ASNS, ATG4A, ATP6V0A1, BACH1, BLVRA, BLVRB, BMP2K, BNIP3L, BPGM, BSG, BTG2, BTRC, CAST, CAT, CCDC28A, CCND3, CDC27, CDR2, CLCN3, CPOX, CTNS, CTSB, DAAM1, DCUN1D1, E2F2, EIF2AK1, ELL2, ENDOD1, EZH1, FBXO34, FBXO7, FBXO9, FECH, FOXJ2, GAPVD1, GCLC, GCLM, GLRX5, GMPS, H1-0, HAGH, HDGF, HEBP1, HMBS, HTATIP2, HTRA2, IGSF3, KLF3, LAMP2, LPIN2, LRP10, MAP2K3, MARK3, MGST3, MINPP1, MKRN1, MOCOS, MOSPD1, MPP1, MXI1, NARF, NCOA4, NEK7, NFE2L1, NNT, NR3C1, NUDT4, OPTN, P4HA2, PGLS, PICALM, PIGQ, PPOX, PPP2R5B, PRDX2, PSMD9, RAD23A, RANBP10, RAP1GAP, RBM38, RBM5, RCL1, RIOK3, RNF123, SDCBP, SEC14L1, SELENBP1, SIDT2, SLC10A3, SLC11A2, SLC25A37, SLC25A38, SLC2A1, SLC30A1, SLC30A10, SLC66A2, SLC6A8, SLC6A9, SLC7A11, SMOX, SPTA1, SYNJ1, TCEA1, TENT5C, TFDP2, TFRC, TMEM9B, TNRC6B, TOP1, TRAK2, TSPAN5, UCP2, UROD, UROS, USP15, VEZF1, XK, XPO7, YPEL5

Column: NIHMS966841-supplement-Sup_Table_2.xlsx-HALLMARK_HYPOXIA_xls-PROBE
Caption: suite of ISC signature genes9 was down-regulated in GCs (Extended Data Fig. 2c–d and **Supplementary Table 2**)
Genes (133): ADM, ALDOA, ALDOB, ALDOC, AMPD3, ANGPTL4, ANKZF1, ANXA2, ATF3, ATP7A, B3GALT6, B4GALNT2, BCL2, BGN, BNIP3L, BTG1, CASP6, CAVIN1, CCN1, CCNG2, CDKN1A, CDKN1B, CDKN1C, CITED2, CP, CSRP2, DDIT3, DDIT4, DUSP1, EFNA1, EFNA3, EGFR, ENO1, ENO3, ERO1A, ERRFI1, ETS1, EXT1, FBP1, FOS, FOSL2, GAA, GALK1, GAPDH, GBE1, GCNT2, GLRX, GPC4, GRHPR, GYS1, HACL2, HDLBP, HEXA, HK1, HK2, HMOX1, HS3ST1, HSPA5, IDS, IER3, IRS2, ISG20, JUN, KDELR3, KLF6, KLF7, KLHL24, LARGE1, LDHA, LXN, MAFF, MAP3K1, MIF, MXI1, MYH9, NAGK, NDRG1, NDST1, NDST2, NEDD4L, NFIL3, NOCT, NR3C1, P4HA1, P4HA2, PAM, PCK1, PDK1, PDK3, PFKFB3, PFKL, PFKP, PGK1, PGM1, PGM2, PIM1, PKLR, PKP1, PLAC8, PLAUR, PNRC1, PPARGC1A, PPP1R15A, PRDX5, PRKCA, RRAGD, SAP30, SCARB1, SDC2, SDC3, SDC4, SELENBP1, SIAH2, SLC25A1, SLC2A1, SLC2A5, SLC37A4, SLC6A6, SULT2B1, TES, TGFBI, TGM2, TIPARP, TNFAIP3, TPD52, TPI1, TPST2, UGP2, VHL, VLDLR, WSB1, XPNPEP1, ZFP36

Column: NIHMS966841-supplement-Sup_Table_2.xlsx-HALLMARK_IL2_STAT5_SIGNALING_xl-PROBE
Caption: suite of ISC signature genes9 was down-regulated in GCs (Extended Data Fig. 2c–d and **Supplementary Table 2**)
Genes (121): AHCY, AHNAK, AHR, ALCAM, AMACR, ANXA4, APLP1, ARL4A, BCL2, BCL2L1, BMP2, BMPR2, CAPG, CASP3, CCND2, CCND3, CCNE1, CD44, CD79B, CD81, CD83, CDC42SE2, CDC6, CDCP1, CDKN1C, CISH, CKAP4, COL6A1, CSF1, CTSZ, CXCL10, CYFIP1, DCPS, DHRS3, ECM1, EMP1, ENO3, ENPP1, ETV4, FAH, FGL2, FURIN, GABARAPL1, GADD45B, GALM, GBP4, GPX4, GSTO1, HIPK2, HK2, HUWE1, HYCC2, IFITM3, IFNGR1, IGF1R, IGF2R, IRF6, IRF8, ITGA6, ITGAV, ITIH5, KLF6, LIF, LRIG1, MAFF, MAPKAPK2, MXD1, MYC, MYO1C, MYO1E, NCOA3, NDRG1, NFIL3, NFKBIZ, NRP1, ODC1, P2RX4, P4HA1, PDCD2L, PHLDA1, PHTF2, PIM1, PLPP1, PLSCR1, POU2F1, PRAF2, PRNP, PTCH1, PTRH2, PUS1, RABGAP1L, RHOB, RNH1, RRAGD, S100A1, SH3BGRL2, SLC1A5, SLC29A2, SLC39A8, SMPDL3A, SNX14, SNX9, SOCS1, SOCS2, SPP1, SPRED2, SPRY4, ST3GAL4, SWAP70, SYNGR2, SYT11, TGM2, TIAM1, TNFRSF1B, TNFRSF21, TNFRSF8, TNFSF10, TWSG1, UCK2, UMPS, XBP1

Column: NIHMS966841-supplement-Sup_Table_2.xlsx-HALLMARK_IL6_JAK_STAT3_SIGNALIN-PROBE
Caption: suite of ISC signature genes9 was down-regulated in GCs (Extended Data Fig. 2c–d and **Supplementary Table 2**)
Genes (49): ACVR1B, BAK1, CBL, CD14, CD36, CD38, CD44, CD9, CSF1, CSF2RA, CXCL10, CXCL9, FAS, GRB2, HAX1, HMOX1, IFNAR1, IFNGR1, IFNGR2, IL10RB, IL13RA1, IL15RA, IL17RA, IL17RB, IL6ST, IRF1, ITGA4, JUN, LTBR, MYD88, PIK3R5, PIM1, PLA2G2A, PTPN1, PTPN11, PTPN2, SOCS1, SOCS3, STAM2, STAT1, STAT2, STAT3, TLR2, TNF, TNFRSF12A, TNFRSF1A, TNFRSF1B, TNFRSF21, TYK2

Column: NIHMS966841-supplement-Sup_Table_2.xlsx-HALLMARK_INFLAMMATORY_RESPONSE-PROBE
Caption: suite of ISC signature genes9 was down-regulated in GCs (Extended Data Fig. 2c–d and **Supplementary Table 2**)
Genes (92): ABI1, ACVR1B, ACVR2A, ADGRE1, ADM, ADRM1, AHR, ATP2A2, ATP2B1, ATP2C1, BST2, BTG2, C3AR1, CCL20, CCRL2, CD14, CD55, CD82, CDKN1A, CSF1, CX3CL1, CXCL10, CXCL9, CYBB, DCBLD2, EDN1, EIF2AK2, FFAR2, FZD5, GABBR1, GCH1, GNAI3, HBEGF, HIF1A, ICAM1, IFNAR1, IFNGR2, IL15, IL15RA, IL18, IRAK2, IRF1, IRF7, ITGA5, KCNJ2, KIF1B, KLF6, LDLR, LIF, LY6E, LYN, MEP1A, MET, MMP14, MXD1, MYC, NFKB1, NFKBIA, NMI, P2RX4, P2RY2, PDE4B, PIK3R5, PLAUR, PSEN1, PTGER4, PTPRE, PVR, RAF1, RELA, RHOG, RIPK2, ROS1, RTP4, SEMA4D, SLC11A2, SLC1A2, SLC31A1, SLC31A2, SLC4A4, SLC7A1, SLC7A2, SPHK1, SRI, STAB1, TAPBP, TLR1, TLR2, TLR3, TNFRSF1B, TNFSF10, TNFSF9

Column: NIHMS966841-supplement-Sup_Table_2.xlsx-HALLMARK_INTERFERON_ALPHA_RESPO-PROBE
Caption: suite of ISC signature genes9 was down-regulated in GCs (Extended Data Fig. 2c–d and **Supplementary Table 2**)
Genes (70): ADAR, B2M, BATF2, BST2, CASP1, CASP8, CCRL2, CD47, CD74, CNP, CSF1, CXCL10, EIF2AK2, ELF1, EPSTI1, GBP2, GBP4, HERC6, IFI27, IFI30, IFI35, IFI44, IFIH1, IFIT2, IFITM2, IFITM3, IL15, IRF1, IRF2, IRF7, ISG15, ISG20, LAP3, LGALS3BP, LY6E, MOV10, MX1, NCOA7, NMI, NUB1, OGFR, PARP12, PARP14, PARP9, PLSCR1, PNPT1, PSMA3, PSMB8, PSMB9, PSME1, PSME2, RIPK2, RNF31, RTP4, SAMD9L, SLC25A28, SP110, STAT2, TAP1, TDRD7, TENT5A, TRAFD1, TRIM14, TRIM21, TRIM25, TRIM26, TXNIP, UBE2L6, USP18, WARS1

Column: NIHMS966841-supplement-Sup_Table_2.xlsx-HALLMARK_INTERFERON_GAMMA_RESPO-PROBE
Caption: suite of ISC signature genes9 was down-regulated in GCs (Extended Data Fig. 2c–d and **Supplementary Table 2**)
Genes (131): ADAR, ARID5B, ARL4A, AUTS2, B2M, BATF2, BPGM, BST2, BTG1, CASP1, CASP3, CASP4, CASP7, CASP8, CD274, CD38, CD74, CDKN1A, CFB, CIITA, CXCL10, CXCL9, EIF2AK2, EIF4E3, EPSTI1, FAS, FGL2, GBP4, GBP6, GCH1, HERC6, HIF1A, ICAM1, IFI27, IFI30, IFI35, IFI44, IFIH1, IFIT1, IFIT2, IFITM2, IFITM3, IFNAR2, IL15, IL15RA, IL18BP, IRF1, IRF2, IRF5, IRF7, IRF8, ISG15, ISG20, ISOC1, JAK2, LAP3, LGALS3BP, LY6E, LYSMD2, MTHFD2, MVP, MX1, MX2, MYD88, NCOA3, NFKB1, NFKBIA, NMI, NUP93, OAS3, OGFR, PARP12, PARP14, PDE4B, PELI1, PFKP, PIM1, PLA2G4A, PLSCR1, PML, PNPT1, PSMA2, PSMA3, PSMB10, PSMB2, PSMB8, PSMB9, PSME1, PSME2, PTPN1, PTPN2, PTPN6, RAPGEF6, RBCK1, RIGI, RIPK1, RIPK2, RNF31, RTP4, SAMD9L, SAMHD1, SERPING1, SLC25A28, SOCS1, SOCS3, SOD2, SP110, SPPL2A, SRI, STAT1, STAT2, STAT3, TAP1, TAPBP, TDRD7, TNFAIP3, TNFSF10, TOR1B, TRAFD1, TRIM14, TRIM21, TRIM25, TRIM26, TXNIP, UBE2L6, UPP1, USP18, VAMP8, WARS1, ZBP1, ZNFX1

Column: NIHMS966841-supplement-Sup_Table_2.xlsx-HALLMARK_KRAS_SIGNALING_DN_xls-PROBE
Caption: suite of ISC signature genes9 was down-regulated in GCs (Extended Data Fig. 2c–d and **Supplementary Table 2**)
Genes (48): ACTC1, AKR1B10, ASB7, BARD1, BTG2, CAMK1D, CAPN9, CDKAL1, CELSR2, CLPS, CPA2, CPB1, CYP39A1, DTNB, EDN1, ENTPD7, FGFR3, GPR19, GPRC5C, GTF3C5, HSD11B2, IDUA, IGFBP2, LFNG, MAST3, MTHFR, MX1, MYH7, NR4A2, NR6A1, PDK2, PKP1, PRODH, PTPRJ, SELENOP, SIDT1, SKIL, SLC25A23, SLC29A3, SLC5A5, SPHK2, SYNPO, TENT5C, TFCP2L1, TFF2, THRB, VPS50, YBX2

Column: NIHMS966841-supplement-Sup_Table_2.xlsx-HALLMARK_KRAS_SIGNALING_UP_xls-PROBE
Caption: suite of ISC signature genes9 was down-regulated in GCs (Extended Data Fig. 2c–d and **Supplementary Table 2**)
Genes (103): ACE, ADAM17, ADAM8, ADAMDEC1, AKT2, AMMECR1, ANGPTL4, ANXA10, ARG1, ATG10, BIRC3, BMP2, BPGM, BTBD3, BTC, C3AR1, CAB39L, CBL, CBR4, CBX8, CCL20, CCND2, CDADC1, CFB, CPE, CROT, CSF2RA, CTSS, CXCL10, DCBLD2, DNMBP, DUSP6, EMP1, EPHB2, ERO1A, ETS1, ETV4, ETV5, EVI5, F2RL1, FBXO4, FUCA1, GADD45G, GALNT3, GLRX, GPNMB, HBEGF, HKDC1, ID2, IRF8, ITGA2, ITGB2, JUP, KCNN4, KLF4, LAPTM5, LCP1, LIF, LY96, MALL, MAP3K1, MAP7, MMD, MTMR10, NIN, NR1H4, NRP1, PEG3, PIGR, PLAUR, PLEK2, PPP1R15A, PRKG2, PSMB8, PTBP2, PTCD2, RABGAP1L, RBM4, RBP4, SCG3, SDCCAG8, SEMA3B, SLPI, SOX9, SPP1, SPRY2, STRN, TFPI, TMEM176A, TMEM176B, TNFAIP3, TNFRSF1B, TOR1AIP2, TPH1, TRIB1, TRIB2, TSPAN1, TSPAN13, TSPAN7, USH1C, USP12, WDR33, YRDC

Column: NIHMS966841-supplement-Sup_Table_2.xlsx-HALLMARK_MITOTIC_SPINDLE_xls-PROBE
Caption: suite of ISC signature genes9 was down-regulated in GCs (Extended Data Fig. 2c–d and **Supplementary Table 2**)
Genes (173): ABI1, ABL1, ABR, ACTN4, AKAP13, ALMS1, ALS2, ANLN, APC, ARF6, ARFGEF1, ARFIP2, ARHGAP10, ARHGAP27, ARHGAP29, ARHGAP5, ARHGDIA, ARHGEF11, ARHGEF12, ARHGEF2, ARHGEF3, ARHGEF7, ARL8A, ATG4B, AURKA, BCAR1, BCL2L11, BCR, BIN1, BIRC5, BRCA2, BUB1, CAPZB, CCNB2, CD2AP, CDC27, CDC42, CDC42BPA, CDC42EP1, CDC42EP2, CDC42EP4, CDK5RAP2, CENPE, CENPF, CEP192, CEP250, CEP57, CEP72, CKAP5, CLASP1, CNTROB, CPAP, CSNK1D, CTTN, DLG1, DOCK4, DST, DYNC1H1, DYNLL2, ECT2, ESPL1, FARP1, FBXO5, FGD4, FGD6, FLNA, FLNB, FSCN1, GSN, HDAC6, HOOK3, INCENP, ITSN1, KATNA1, KATNB1, KIF11, KIF15, KIF1B, KIF22, KIF23, KIF2C, KIF3B, KIF5B, KIFAP3, KNTC1, KPTN, LATS1, LLGL1, LMNB1, LRPPRC, MAP1S, MAP3K11, MAPRE1, MARCKS, MARK4, MID1, MID1IP1, MYH10, MYH9, MYO1E, MYO9B, NCK1, NCK2, NEDD9, NEK2, NET1, NF1, NIN, NOTCH2, NUMA1, NUSAP1, OPHN1, PAFAH1B1, PALLD, PCGF5, PCM1, PCNT, PDLIM5, PKD2, PLEKHG2, PLK1, PPP4R2, PRC1, PREX1, PXN, RAB3GAP1, RABGAP1, RACGAP1, RALBP1, RANBP9, RAPGEF5, RAPGEF6, RASA1, RASA2, RASAL2, RFC1, RHOF, RHOT2, RICTOR, ROCK1, SAC3D1, SASS6, SHROOM2, SMC1A, SMC3, SMC4, SORBS2, SOS1, SPTAN1, SPTBN1, SSH2, STAU1, STK38L, SYNPO, TAOK2, TBCD, TIAM1, TLK1, TOP2A, TPX2, TRIO, TSC1, TTK, TUBD1, TUBGCP2, TUBGCP3, TUBGCP5, TUBGCP6, UXT, VCL, WASF2, WASL, YWHAE

Column: NIHMS966841-supplement-Sup_Table_2.xlsx-HALLMARK_MTORC1_SIGNALING_xls-PROBE
Caption: suite of ISC signature genes9 was down-regulated in GCs (Extended Data Fig. 2c–d and **Supplementary Table 2**)
Genes (173): ABCF2, ACACA, ACLY, ACSL3, ACTR2, ACTR3, ADD3, ADIPOR2, ALDOA, ARPC5L, ASNS, ATP2A2, ATP5MC1, ATP6V1D, AURKA, BTG2, BUB1, CACYBP, CALR, CANX, CCNF, CCNG1, CCT6A, CD9, CDC25A, CDKN1A, COPS5, CTH, CTSC, CYB5B, DAPP1, DDIT3, DDIT4, DHCR24, DHCR7, DHFR, EBP, EDEM1, EEF1E1, EGLN3, EIF2S2, ELOVL5, ELOVL6, ENO1, EPRS1, ERO1A, ETF1, FADS1, FADS2, FDXR, FGL2, FKBP2, GAPDH, GBE1, GCLC, GGA2, GLA, GLRX, GMPS, GOT1, GSK3B, GSR, GTF2H1, HK2, HMBS, HMGCR, HMGCS1, HSP90B1, HSPA4, HSPA5, HSPD1, HSPE1, IDH1, IDI1, IFI30, IFRD1, IGFBP5, IMMT, INSIG1, ITGB2, LDHA, LDLR, LGMN, LTA4H, M6PR, MAP2K3, MCM2, MCM4, ME1, MLLT11, MTHFD2, MTHFD2L, NFIL3, NFKBIB, NFYC, NHERF1, NMT1, NUFIP1, NUP205, NUPR1, P4HA1, PDAP1, PDK1, PFKL, PGK1, PGM1, PHGDH, PIK3R3, PITPNB, PLK1, PLOD2, POLR3G, PPA1, PPIA, PPP1R15A, PRDX1, PSAT1, PSMA3, PSMA4, PSMB5, PSMC2, PSMC4, PSMC6, PSMD12, PSMD13, PSMD14, PSME3, PSPH, QDPR, RDH11, RIT1, RPA1, RPN1, RRM2, SDF2L1, SERP1, SERPINH1, SHMT2, SKAP2, SLC1A4, SLC1A5, SLC2A1, SLC37A4, SLC6A6, SLC7A11, SLC7A5, SORD, SQLE, SQSTM1, SRD5A1, SSR1, STARD4, STIP1, SYTL2, TBK1, TCEA1, TES, TFRC, TM7SF2, TMEM97, TOMM40, TPI1, TRIB3, TUBG1, TXNRD1, UBE2D3, UCHL5, UFM1, UNG, VLDLR, WARS1, XBP1, YKT6

Column: NIHMS966841-supplement-Sup_Table_2.xlsx-HALLMARK_MYC_TARGETS_V1_xls-PROBE
Caption: suite of ISC signature genes9 was down-regulated in GCs (Extended Data Fig. 2c–d and **Supplementary Table 2**)
Genes (175): ABCE1, ACP1, AP3S1, APEX1, BUB3, C1QBP, CAD, CANX, CBX3, CCNA2, CCT2, CCT3, CCT4, CCT5, CCT7, CDC20, CDK2, CDK4, CLNS1A, CNBP, COPS5, COX5A, CSTF2, CTPS1, CUL1, CYC1, DDX18, DDX21, DEK, DHX15, DUT, EEF1B2, EIF1AX, EIF2S1, EIF2S2, EIF4A1, EIF4E, EIF4G2, EPRS1, ERH, ETF1, EXOSC7, FAM120A, FBL, GLO1, GNL3, GOT2, GSPT1, H2AZ1, HDAC2, HDDC2, HDGF, HSP90AB1, HSPD1, HSPE1, IARS1, IFRD1, ILF2, IMPDH2, KARS1, KPNA2, KPNB1, LDHA, LSM2, LSM7, MAD2L1, MCM2, MCM4, MCM5, MCM6, MCM7, MRPL23, MRPL9, MRPS18B, MYC, NAP1L1, NCBP1, NCBP2, NDUFAB1, NME1, NOLC1, NPM1, ODC1, PA2G4, PABPC1, PABPC4, PCBP1, PCNA, PGK1, PHB1, PHB2, POLD2, POLE3, PPIA, PPM1G, PRDX3, PRDX4, PRPF31, PRPS2, PSMA1, PSMA2, PSMA4, PSMA6, PSMA7, PSMB2, PSMB3, PSMC4, PSMC6, PSMD1, PSMD14, PSMD3, PSMD7, PSMD8, PTGES3, PWP1, RACK1, RAD23B, RAN, RANBP1, RFC4, RNPS1, RPL14, RPL18, RPL22, RPL34, RPL6, RPLP0, RPS10, RPS2, RPS3, RPS5, RPS6, RRM1, RSL1D1, RUVBL2, SERBP1, SET, SF3A1, SF3B3, SLC25A3, SMARCC1, SNRPA, SNRPA1, SNRPB2, SNRPD1, SNRPD2, SNRPD3, SNRPG, SRM, SRPK1, SSB, SSBP1, STARD7, SYNCRIP, TARDBP, TCP1, TFDP1, TOMM70, TRIM28, TUFM, TXNL4A, TYMS, U2AF1, UBA2, UBE2E1, UBE2L3, USP1, VBP1, VDAC1, VDAC3, XPO1, XPOT, XRCC6, YWHAE, YWHAQ

Column: NIHMS966841-supplement-Sup_Table_2.xlsx-HALLMARK_MYC_TARGETS_V2_xls-PROBE
Caption: suite of ISC signature genes9 was down-regulated in GCs (Extended Data Fig. 2c–d and **Supplementary Table 2**)
Genes (47): BYSL, CBX3, CDK4, DDX18, EXOSC5, FASTKD4, GNL3, GRWD1, HK2, HSPD1, HSPE1, IMP4, IPO4, LAS1L, MAP3K6, MCM4, MCM5, MPHOSPH10, MYBBP1A, MYC, NIP7, NOC4L, NOLC1, NPM1, PA2G4, PES1, PHB1, PLK1, PLK4, PPAN, PPRC1, PRMT3, PUS1, RABEPK, RCL1, SLC19A1, SLC29A2, SORD, SRM, SUPV3L1, TCOF1, TFB2M, TMEM97, UNG, UTP20, WDR43, WDR74

Column: NIHMS966841-supplement-Sup_Table_2.xlsx-HALLMARK_MYOGENESIS_xls-PROBE
Caption: suite of ISC signature genes9 was down-regulated in GCs (Extended Data Fig. 2c–d and **Supplementary Table 2**)
Genes (93): ABLIM1, ACHE, ACSL1, ACTA1, ACTC1, ADCY9, AEBP1, AGL, AKT2, APP, ATP6AP1, BAG1, BIN1, CACNA1H, CAMK2B, CD36, CDKN1A, CKB, CLU, CNN3, COL1A1, COL3A1, COX7A1, CRAT, DAPK2, DENND2B, DMD, DMPK, EIF4A2, ENO3, EPHB3, ERBB3, FDPS, FHL1, FLII, GAA, GABARAPL2, GADD45B, GNAO1, GPX3, GSN, HBEGF, HDAC5, IFRD1, ITGB1, ITGB4, ITGB5, KIFC3, KLF5, LARGE1, LDB3, LPIN1, MEF2A, MEF2D, MYH7, MYH9, MYL11, MYL7, MYLK, MYO1C, NAV2, NOTCH1, NQO1, OCEL1, PDE4DIP, PDLIM7, PFKM, PICK1, PLXNB2, PRNP, PSEN2, PTP4A3, RB1, RIT1, SH2B1, SIRT2, SLC6A8, SMTN, SPARC, SPDEF, SPHK1, SPTAN1, SVIL, SYNGR2, TAGLN, TEAD4, TNNT1, TPD52L1, TPM2, TPM3, TSC2, VIPR1, WWTR1

Column: NIHMS966841-supplement-Sup_Table_2.xlsx-HALLMARK_NOTCH_SIGNALING_xls-PROBE
Caption: suite of ISC signature genes9 was down-regulated in GCs (Extended Data Fig. 2c–d and **Supplementary Table 2**)
Genes (24): APH1A, ARRB1, CCND1, CUL1, DLL1, DTX2, DTX4, FBXW11, FZD1, FZD5, FZD7, HES1, JAG1, LFNG, NOTCH1, NOTCH2, PPARD, PRKCA, PSEN2, PSENEN, RBX1, SAP30, ST3GAL6, TCF7L2

Column: NIHMS966841-supplement-Sup_Table_2.xlsx-HALLMARK_OXIDATIVE_PHOSPHORYLAT-PROBE
Caption: suite of ISC signature genes9 was down-regulated in GCs (Extended Data Fig. 2c–d and **Supplementary Table 2**)
Genes (181): ABCB7, ACAA2, ACADM, ACADSB, ACADVL, ACAT1, ACO2, AFG3L2, ALAS1, ALDH6A1, ATP1B1, ATP5F1A, ATP5F1B, ATP5F1C, ATP5F1D, ATP5F1E, ATP5MC1, ATP5MC2, ATP5MC3, ATP5MF, ATP5MG, ATP5PB, ATP5PD, ATP5PF, ATP5PO, ATP6AP1, ATP6V0B, ATP6V0C, ATP6V1C1, ATP6V1D, ATP6V1E1, ATP6V1F, ATP6V1G1, ATP6V1H, BAX, BCKDHA, CASP7, COX10, COX11, COX15, COX17, COX4I1, COX5A, COX5B, COX6A1, COX6B1, COX6C, COX7A2, COX7A2L, COX7B, COX7C, COX8A, COXFA4, CPT1A, CS, CYB5A, CYB5R3, CYC1, CYCS, DECR1, DLAT, DLD, DLST, ECH1, ECHS1, ETFA, ETFB, ETFDH, FDX1, FXN, GLUD1, GOT2, GPX4, GRPEL1, HADHA, HADHB, HCCS, HTRA2, IDH1, IDH2, IDH3A, IDH3B, IDH3G, IMMT, LDHA, LRPPRC, MAOB, MDH1, MDH2, MFN2, MGST3, MRPL11, MRPL15, MRPL34, MRPL35, MRPS11, MRPS12, MRPS15, MRPS22, MRPS30, MTRF1, MTRR, MTX2, NDUFA1, NDUFA2, NDUFA3, NDUFA5, NDUFA6, NDUFA7, NDUFA8, NDUFA9, NDUFAB1, NDUFB2, NDUFB3, NDUFB4, NDUFB5, NDUFB6, NDUFB7, NDUFB8, NDUFC1, NDUFC2, NDUFS1, NDUFS2, NDUFS3, NDUFS4, NDUFS6, NDUFS7, NDUFS8, NDUFV1, NDUFV2, NNT, NQO2, OAT, OGDH, OPA1, OXA1L, PDHA1, PDHB, PDHX, PDK4, PHB2, PHYH, PMPCA, POLR2F, POR, PRDX3, RETSAT, RHOT1, RHOT2, SDHA, SDHB, SDHC, SDHD, SLC25A11, SLC25A12, SLC25A20, SLC25A3, SLC25A4, SLC25A5, SUCLA2, SUCLG1, SUPV3L1, SURF1, TCIRG1, TIMM10, TIMM13, TIMM17A, TIMM50, TIMM8B, TIMM9, TOMM22, TOMM70, UQCRB, UQCRC1, UQCRC2, UQCRFS1, UQCRH, UQCRQ, VDAC1, VDAC2, VDAC3

Column: NIHMS966841-supplement-Sup_Table_2.xlsx-HALLMARK_P53_PATHWAY_xls-PROBE
Caption: suite of ISC signature genes9 was down-regulated in GCs (Extended Data Fig. 2c–d and **Supplementary Table 2**)
Genes (151): ABAT, ABCC5, ABHD4, ACVR1B, ADA, ANKRA2, APAF1, APP, ATF3, BAIAP2, BAK1, BAX, BLCAP, BMP2, BTG1, BTG2, CASP1, CCND2, CCND3, CCNG1, CCNK, CD81, CD82, CDKN1A, CDKN2B, CEBPA, CGRRF1, CLCA2, CTSD, DCXR, DDB2, DDIT3, DDIT4, DGKA, DNTTIP2, EI24, ELP1, EPHA2, EPHX1, EPS8L2, ERCC5, FAS, FBXW7, FDXR, FOS, FUCA1, GADD45A, GLS2, GM2A, GPX2, H1-2, H2AJ, HBEGF, HDAC3, HEXIM1, HINT1, HMOX1, HRAS, HSPA4L, IER3, IER5, IFI30, INHBB, IRAG2, IRAK1, ITGB4, JUN, KIF13B, KLF4, LIF, MAPKAPK3, MDM2, MKNK2, MXD1, MXD4, NDRG1, NINJ1, NOL8, NOTCH1, NUPR1, OSGIN1, PCNA, PDGFA, PERP, PLK2, PLK3, PLXNB2, PMM1, POLH, POM121, PPM1D, PPP1R15A, PRKAB1, PTPRE, RAB40C, RACK1, RAD51C, RAD9A, RALGDS, RAP2B, RB1, RCHY1, RETSAT, RHBDF2, RPL18, RPL36, RPS12, RPS27L, RXRA, S100A10, SAT1, SDC1, SEC61A1, SERPINB5, SERTAD3, SESN1, SFN, SLC19A2, SLC35D1, SLC3A2, SLC7A11, SOCS1, SP1, SPHK1, ST14, STEAP3, STOM, TAP1, TAX1BP3, TCN2, TGFA, TM4SF1, TM7SF3, TNFSF9, TOB1, TPD52L1, TPRKB, TRAF4, TRAFD1, TRIAP1, TRIB3, TSC22D1, TSPYL2, TXNIP, UPP1, VAMP8, VDR, WWP1, XPC, ZFP36L1, ZMAT3

Column: NIHMS966841-supplement-Sup_Table_2.xlsx-HALLMARK_PANCREAS_BETA_CELLS_xl-PROBE
Caption: suite of ISC signature genes9 was down-regulated in GCs (Extended Data Fig. 2c–d and **Supplementary Table 2**)
Genes (23): ABCC8, CHGA, DPP4, ELP4, FOXA2, GCG, INSM1, ISL1, NEUROD1, NEUROG3, PAX6, PCSK1, PKLR, SCGN, SLC2A2, SPCS1, SRP14, SRP9, SRPRB, SST, STXBP1, SYT13, VDR

Column: NIHMS966841-supplement-Sup_Table_2.xlsx-HALLMARK_PEROXISOME_xls-PROBE
Caption: suite of ISC signature genes9 was down-regulated in GCs (Extended Data Fig. 2c–d and **Supplementary Table 2**)
Genes (81): ABCB9, ABCC5, ABCC8, ABCD1, ABCD3, ACOT8, ACOX1, ACSL1, ACSL4, ACSL5, ALDH1A1, ALDH9A1, ATXN1, BCL10, CAT, CDK7, CEL, CLN6, CLN8, CNBP, CRAT, CTBP1, CTPS1, DHCR24, DHRS3, ECH1, EHHADH, ELOVL5, EPHX2, ERCC1, ERCC3, FABP6, FADS1, FDPS, FIS1, GNPAT, GSTK1, HMGCL, HRAS, HSD11B2, HSD17B4, HSD3B7, IDE, IDH1, IDH2, IDI1, ISOC1, ITGB1BP1, MLYCD, MSH2, MVP, NR1I2, NUDT19, PABPC1, PEX11A, PEX11B, PEX13, PEX14, PEX5, PEX6, PRDX1, PRDX5, RDH11, RETSAT, SCP2, SEMA3C, SLC23A2, SLC25A17, SLC25A19, SLC25A4, SLC27A2, SLC35B2, SMARCC1, SOD1, SOD2, SULT2B1, TOP2A, TSPO, TTR, VPS4B, YWHAH

Column: NIHMS966841-supplement-Sup_Table_2.xlsx-HALLMARK_PI3K_AKT_MTOR_SIGNALIN-PROBE
Caption: suite of ISC signature genes9 was down-regulated in GCs (Extended Data Fig. 2c–d and **Supplementary Table 2**)
Genes (85): ACACA, ACTR2, ACTR3, AKT1, AKT1S1, AP2M1, ARF1, ARHGDIA, ARPC3, ATF1, CAB39, CAB39L, CALR, CAMK4, CDK2, CDK4, CDKN1A, CDKN1B, CFL1, CLTC, CSNK2B, DAPP1, DDIT3, DUSP3, E2F1, ECSIT, EGFR, EIF4E, GRB2, GRK2, GSK3B, HRAS, HSP90B1, IRAK4, ITPR2, MAP2K3, MAP2K6, MAP3K7, MAPK1, MAPK8, MAPK9, MAPKAP1, MKNK1, MKNK2, MYD88, NCK1, NFKBIB, PAK4, PDK1, PFN1, PIK3R3, PIN1, PITX2, PLA2G12A, PLCG1, PPP1CA, PPP2R1B, PRKAA2, PRKAG1, PRKAR2A, PTEN, PTPN11, RAC1, RAF1, RALB, RIPK1, RIT1, RPS6KA1, RPS6KA3, SFN, SLC2A1, SMAD2, SQSTM1, STAT2, TBK1, THEM4, TIAM1, TNFRSF1A, TRAF2, TRIB3, TSC2, UBE2D3, UBE2N, VAV3, YWHAB

Column: NIHMS966841-supplement-Sup_Table_2.xlsx-HALLMARK_PROTEIN_SECRETION_xls-PROBE
Caption: suite of ISC signature genes9 was down-regulated in GCs (Extended Data Fig. 2c–d and **Supplementary Table 2**)
Genes (84): ADAM10, ANP32E, AP1G1, AP2B1, AP2M1, AP2S1, AP3B1, AP3S1, ARCN1, ARF1, ARFGAP3, ARFGEF1, ARFGEF2, ARFIP1, ATP1A1, ATP6V1H, ATP7A, BET1, BNIP3, CD63, CLCN3, CLN5, CLTA, CLTC, COG2, COPB1, COPB2, COPE, CTSC, DNM1L, DOP1A, DST, EGFR, ERGIC3, GALC, GBF1, GLA, GNAS, GOLGA4, GOSR2, ICA1, IGF2R, KIF1B, KRT18, LAMP2, LMAN1, M6PR, MAPK1, MON2, NAPA, NAPG, OCRL, PAM, PPT1, RAB14, RAB22A, RAB5A, RER1, RPS6KA3, SCAMP1, SCAMP3, SEC22B, SEC24D, SEC31A, SH3GL2, SNAP23, SNX2, SOD1, STAM, STX12, STX16, STX7, TMED10, TMED2, TOM1L1, TPD52, TSG101, TSPAN8, VAMP3, VAMP4, VPS4B, YIPF6, YKT6, ZW10

Column: NIHMS966841-supplement-Sup_Table_2.xlsx-HALLMARK_REACTIVE_OXIGEN_SPECIE-PROBE
Caption: suite of ISC signature genes9 was down-regulated in GCs (Extended Data Fig. 2c–d and **Supplementary Table 2**)
Genes (39): ABCC1, ATOX1, CAT, CDKN2D, EGLN2, ERCC2, FES, GCLC, GCLM, GLRX, GLRX2, GPX3, GPX4, GSR, HMOX2, JUNB, MBP, MGST1, MSRA, NDUFA6, NDUFB4, NDUFS2, NQO1, OXSR1, PDLIM1, PFKP, PRDX1, PRDX2, PRDX4, PRDX6, PRNP, PTPA, SBNO2, SOD1, SOD2, SRXN1, STK25, TXNRD1, TXNRD2

Column: NIHMS966841-supplement-Sup_Table_2.xlsx-HALLMARK_SPERMATOGENESIS_xls-PROBE
Caption: suite of ISC signature genes9 was down-regulated in GCs (Extended Data Fig. 2c–d and **Supplementary Table 2**)
Genes (56): ACE, ALOX15, ARL4A, AURKA, BRAF, BUB1, CAMK4, CCNB2, CDKN3, CFTR, CHFR, CLPB, COIL, CSNK2A2, DBF4, EZH2, GFI1, GMCL1, GSTM3, HSPA4L, IDE, IFT88, KIF2C, LPIN1, MAP7, MAST2, MEP1B, MLLT10, NCAPH, NEK2, NF2, NPHP1, PARP2, PCSK4, PEBP1, PGS1, PHF7, PHKG2, PIAS2, PRKAR2A, RAD17, RFC4, SCG3, SIRT1, SLC12A2, SLC2A5, STAM2, STRBP, TALDO1, TLE4, TOPBP1, TSN, TTK, VDAC3, YBX2, ZC3H14

Column: NIHMS966841-supplement-Sup_Table_2.xlsx-HALLMARK_TGF_BETA_SIGNALING_xls-PROBE
Caption: suite of ISC signature genes9 was down-regulated in GCs (Extended Data Fig. 2c–d and **Supplementary Table 2**)
Genes (45): ACVR1, APC, ARID4B, BCAR3, BMP2, BMPR1A, BMPR2, CDH1, CDK9, CDKN1C, CTNNB1, FKBP1A, FNTA, FURIN, HDAC1, HIPK2, ID1, ID2, ID3, IFNGR2, JUNB, KLF10, LTBP2, MAP3K7, NCOR2, PPM1A, PPP1CA, PPP1R15A, RAB31, RHOA, SKI, SKIL, SLC20A1, SMAD1, SMAD3, SMAD7, SMURF1, SMURF2, SPTBN1, TGFBR1, THBS1, TJP1, TRIM33, UBE2D3, WWTR1

Column: NIHMS966841-supplement-Sup_Table_2.xlsx-HALLMARK_TNFA_SIGNALING_VIA_NFK-PROBE
Caption: suite of ISC signature genes9 was down-regulated in GCs (Extended Data Fig. 2c–d and **Supplementary Table 2**)
Genes (134): AREG, ATF3, ATP2B1, B4GALT1, B4GALT5, BCL3, BCL6, BIRC2, BIRC3, BMP2, BTG1, BTG2, CCL20, CCN1, CCND1, CCNL1, CCRL2, CD44, CD83, CDKN1A, CEBPB, CEBPD, CFLAR, CSF1, CXCL10, DNAJB4, DUSP1, DUSP4, DUSP5, EDN1, EFNA1, EGR1, EGR2, EHD1, EIF1, ETS2, F2RL1, FOS, FOSB, FOSL2, FUT4, GADD45A, GADD45B, GCH1, GEM, HBEGF, HES1, ICAM1, ID2, IER2, IER3, IER5, IFIH1, IFIT2, IFNGR2, IL15RA, IL18, IL6ST, IRF1, IRS2, JAG1, JUN, JUNB, KLF10, KLF4, KLF6, KLF9, LAMB3, LDLR, LIF, LITAF, MAFF, MAP2K3, MARCKS, MCL1, MXD1, MYC, NFAT5, NFE2L2, NFIL3, NFKB1, NFKB2, NFKBIA, NINJ1, NR4A1, NR4A2, PANX1, PDE4B, PDLIM5, PER1, PFKFB3, PHLDA1, PHLDA2, PLAUR, PLK2, PLPP3, PNRC1, PPP1R15A, PTGER4, PTPRE, REL, RELA, RELB, RHOB, RIGI, RIPK2, SAT1, SDC4, SLC16A6, SMAD3, SOCS3, SOD2, SPHK1, SPSB1, SQSTM1, STAT5A, TANK, TAP1, TIPARP, TLR2, TNC, TNF, TNFAIP3, TNFAIP8, TNFSF9, TNIP1, TNIP2, TRIB1, TRIP10, TSC22D1, TUBB2A, YRDC, ZC3H12A, ZFP36

Column: NIHMS966841-supplement-Sup_Table_2.xlsx-HALLMARK_UNFOLDED_PROTEIN_RESPO-PROBE
Caption: suite of ISC signature genes9 was down-regulated in GCs (Extended Data Fig. 2c–d and **Supplementary Table 2**)
Genes (97): ALDH18A1, ARFGAP1, ASNS, ATF3, ATF4, ATF6, ATP6V0D1, BAG3, BANF1, CALR, CEBPB, CEBPG, CHAC1, CKS1B, CNOT2, CNOT4, CNOT6, CXXC1, DCP1A, DCP2, DCTN1, DDIT4, DDX10, DKC1, DNAJB9, DNAJC3, EDC4, EDEM1, EEF2, EIF2AK3, EIF2S1, EIF4A1, EIF4A2, EIF4E, EIF4EBP1, EIF4G1, ERN1, ERO1A, EXOC2, EXOSC1, EXOSC10, EXOSC2, EXOSC4, EXOSC5, EXOSC9, FUS, GOSR2, H2AX, HERPUD1, HSP90B1, HSPA5, HYOU1, IARS1, IFIT1, IMP3, KDELR3, KHSRP, KIF5B, LSM1, LSM4, MTHFD2, MTREX, NFYA, NFYB, NOLC1, NPM1, PAIP1, PARN, PDIA5, PDIA6, POP4, PREB, PSAT1, RPS14, SDAD1, SEC31A, SERP1, SHC1, SLC1A4, SLC30A5, SLC7A5, SPCS1, SPCS3, SRPRA, SRPRB, SSR1, TARS1, TATDN2, TSPYL2, TUBB2A, WFS1, WIPI1, XBP1, XPOT, YIF1A, YWHAZ, ZBTB17

Column: NIHMS966841-supplement-Sup_Table_2.xlsx-HALLMARK_UV_RESPONSE_DN_xls-PROBE
Caption: suite of ISC signature genes9 was down-regulated in GCs (Extended Data Fig. 2c–d and **Supplementary Table 2**)
Genes (97): ABCC1, ACVR2A, ADD3, ADGRL2, AGGF1, ANXA2, ANXA4, APBB2, ATP2B1, ATP2C1, ATRN, ATRX, ATXN1, BCKDHB, BMPR1A, CACNA1A, CAP2, CCN1, CDC42BPA, CDKN1B, CDON, CITED2, COL11A1, COL1A1, COL1A2, COL3A1, COL5A2, DDAH1, DLG1, DMAC2L, DUSP1, DYRK1A, ERBB2, FHL2, FZD2, GJA1, GRK5, ICA1, ID1, IGF1R, IGFBP5, INSIG1, KALRN, KIT, LAMC1, LDLR, MAP1B, MAP2K5, MAPK14, MET, MRPS31, MTA1, MYC, NEK7, NFIB, NFKB1, NIPBL, NOTCH2, NR1D2, NR3C1, NRP1, PDLIM5, PEX14, PHF3, PIAS3, PIK3R3, PLCB4, PLPP3, PMP22, PPARG, PRDM2, PRKCA, PRKCE, PTEN, PTPN21, RASA2, RGS4, RND3, RUNX1, RXRA, SDC2, SFMBT1, SIPA1L1, SLC67A1, SLC7A1, SMAD3, SMAD7, SPOP, SRI, SYNJ2, TFPI, TGFBR2, TJP1, VAV2, VLDLR, WDR37, YTHDC1

Column: NIHMS966841-supplement-Sup_Table_2.xlsx-HALLMARK_UV_RESPONSE_UP_xls-PROBE
Caption: suite of ISC signature genes9 was down-regulated in GCs (Extended Data Fig. 2c–d and **Supplementary Table 2**)
Genes (111): ALAS1, ALDOA, AMD1, AP2S1, ARRB2, ASNS, ATF3, ATP6V1C1, ATP6V1F, BAK1, BCL2L11, BID, BMP2, BSG, BTG1, BTG2, CASP3, CCK, CCND3, CCNE1, CDC34, CDC5L, CDK2, CDKN1C, CDKN2B, CDO1, CEBPG, CHKA, CLCN2, CLTB, CNP, CREG1, CYB5B, CYB5R1, CYP1A1, DDX21, DGAT1, DNAJA1, DNAJB1, E2F5, EIF5, EPHX1, FEN1, FKBP4, FMO1, FOS, FOSB, FURIN, GCH1, GGH, GLS, GPX3, GRINA, GRPEL1, H2AX, HMOX1, HYAL2, ICAM1, IGFBP2, IL6ST, IRF1, JUNB, KLHDC3, LYN, MAOA, MARK2, MGAT1, MMP14, MRPL23, NFKBIA, NPTX2, NR4A1, NUP58, NXF1, PARP2, PDAP1, POLE3, POLG2, POLR2H, PPAT, PPIF, PPP1R2, PPT1, PRKACA, PRKCD, PRPF3, PSMC3, PTPRD, RAB27A, RFC4, RHOB, RPN1, RXRB, SELENOW, SLC25A4, SLC6A8, SOD2, SPR, SQSTM1, STARD3, STIP1, STK25, TAP1, TARS1, TFRC, TGFBRAP1, TST, TYRO3, UROD, WIZ, YKT6

Column: NIHMS966841-supplement-Sup_Table_2.xlsx-HALLMARK_WNT_BETA_CATENIN_SIGNA-PROBE
Caption: suite of ISC signature genes9 was down-regulated in GCs (Extended Data Fig. 2c–d and **Supplementary Table 2**)
Genes (26): ADAM17, AXIN1, AXIN2, CCND2, CSNK1E, CTNNB1, CUL1, DLL1, DVL2, FZD1, HDAC11, HDAC2, HDAC5, JAG1, MAML1, MYC, NCOR2, NCSTN, NOTCH1, NOTCH4, NUMB, PPARD, PSEN2, PTCH1, SKP2, TCF7

Column: NIHMS966841-supplement-Sup_Table_2.xlsx-HALLMARK_XENOBIOTIC_METABOLISM-PROBE
Caption: suite of ISC signature genes9 was down-regulated in GCs (Extended Data Fig. 2c–d and **Supplementary Table 2**)
Genes (133): ABCC2, ABCC3, ABHD6, ACO2, ACOX1, ACOX2, ACOX3, ACP1, ACP2, ADH5, AHCY, ALAS1, ALDH2, ALDH9A1, AP4B1, APOE, ARG1, ARG2, ASL, ATP2A2, BCAR1, BLVRB, BPHL, CASP6, CAT, CBR1, CCL25, CD36, CDA, CDO1, CFB, CNDP2, COMT, CROT, CSAD, CYB5A, CYP1A1, CYP27A1, CYP2S1, DCXR, DDC, DDT, DHPS, DHRS1, DHRS7, ECH1, ELOVL5, ENPEP, ENTPD5, EPHA2, EPHX1, ETFDH, ETS2, FABP1, FAH, FAS, FBLN1, FBP1, FMO1, GABARAPL1, GART, GCH1, GCLC, GCNT2, GSR, GSS, GSTA3, GSTM4, GSTO1, GSTT2, HACL1, HES6, HGFAC, HMOX1, HNF4A, HSD17B2, ID2, IDH1, IGFBP4, IRF8, JUP, KARS1, LPIN2, MAOA, MCCC2, MTHFD1, NDRG2, NFS1, NINJ1, NMT1, NPC1, NQO1, PAPSS2, PDK4, PDLIM5, PEMT, PGD, PGRMC1, PINK1, PMM1, POR, PPARD, PROS1, PSMB10, PTGES3, PTS, PYCR1, RAP1GAP, RBP4, RETSAT, SAR1B, SERTAD1, SHMT2, SLC1A5, SLC22A1, SLC35B1, SLC35D1, SLC6A6, SMOX, SPINT2, SSR3, TAT, TKFC, TMEM176B, TMEM97, TNFRSF1A, TPST1, TTPA, UGDH, UPB1, UPP1, VNN1, XDH
